Gene lists read by software from the paper's tables and supplementary files (Rummagene). Names were converted to human gene symbols, whatever the organism studied; row order is not kept.

Genes (51): HKDC1, ERLEC1, ITSN1, HNF1B, WASHC4, LTN1, LSM5, GLMN, HBA2, GPHRA, H3-7, IRAK1, LYPLA2, VIRMA, GOLPH3, GOSR1, HPD, MAP2K4, KLHDC10, LGMN, HNRNPDL, GINS4, KIF18B, BLVRB, GSTM5, LAMC1, HSD11B1, GNA13, CA3, GPHRB, LAMTOR4, GTF2H1, KRT1, IAH1, MAGED2, PTPRF, HNRNPK, KAT5, MALT1, GIPC3, KIN, PLPPR3, GGH, IDH2, HIBCH, HBA1, WLS, GFPT2, HYDIN, INCENP, GPATCH2
Column: mmc1.pdf-0-Unnamed_0

Genes (55): NRBP1, GLUL, PJA2, MAPK9, PPM1F, MCAT, MCFD2, NEDD4L, MRPS14, PTPRF, MIF, RGS22, MYD88, PAGE1, PSD3, PPCS, TAB1, OTUD5, THOC7, P2RX2, OS9, PER2, MYO18A, NAGK, MYH7B, PKM, MLST8, NAP1L1, PHLDB2, MRPL18, POLE4, RER1, PEG10, PRPF40A, RABGEF1, PPP1R18, MRPL42, MORF4L1, PC, PPIL2, NFX1, MAPK8, MRFAP1, PPIP5K2, MYO9B, MAPK10, MIA2, NUDT16, MUC13, PLAUR, NCK1, METTL25, RABEP1, MAP4, METTL16
Column: mmc1.pdf-0-Unnamed_1

Genes (56): ZCCHC17, TMED1, UGP2, SEC14L1, SARDH, UGT2B17, TARS3, SNX4, UBA52, WLS, TMSB4X, YIPF3, UGT2A1, TIMM8A, TAB1, SELENOH, UTRN, TYMP, SDC1, USP8, ZGRF1, TREX1, TTC4, SPECC1, TOMM20, SEPTIN8, UPF2, TUBB4A, TMEM87A, RSF1, THEM6, TRMT6, RWDD1, STK25, SEC62, DYNC2I2, HNF1B, USP28, XPNPEP1, TMEM258, XAGE2, UGT2A3, THOC7, SOAT1, UBE2G1, ANO10, RSU1, TPM1, SLC1A4, UGT2B4, SEC61G, TAOK3, SLC4A2, SCIN, SLC12A2, SERPINB7
Column: mmc1.pdf-0-Unnamed_2

Genes (37): RAE1, NSA2, RPL37, VASN, SYNE1, TMEM123, TEX264, NPC2, TAX1BP1, ZMYM4, SELENOT, SIPA1, PHRF1, VPS37A, TMUB1, UNC13C, SEPTIN7, UHRF1, NHERF2, ZMYM5, TMEM179B, BUD23, STRN4, ZMYM2, FAS, SNRPE, PAIP2, SYF2, SRP14, ZMYM1, PCGF2, SAP30BP, TCF3, UBXN1, ZMYM3, TERF2IP, RPS7
Column: mmc1.pdf-0-Unnamed_3

Genes (101): ANGEL2, ADO, ABHD16A, ACTN1, ALG11, ACO2, ANKRD46, AP2A2, ANAPC16, ARPC1A, ARHGAP8, ANK3, ALDH18A1, ADISSP, ABLIM1, ARMC8, ARPC1B, ANKRD16, ASNS, AKTIP, ARHGEF2, ARNT, ANKRD52, AKAP8L, ALDH4A1, ACSF3, AP3D1, ARIH1, ARHGEF5, ANKRD39, ACOT9, APOA2, ARGLU1, ACBD5, APOA1, ACOT13, APOC3, AHCY, ANKRD27, AMOTL1, AIMP1, ARSB, ABCB8, AQR, ANKMY2, AEBP2, ARMC6, ANAPC13, ARIH2, ALKBH3, AFF4, ARL6IP5, ABCD1, ACTBL2, AAAS, AGRN, ARAP1, ACTMAP, ANO10, ANAPC1, ALG1, ACTA2, AGFG1, ACSM3, ACSF2, AMPD2, ALKBH4, ARHGAP17, AKR7A2, ABCF2, AMDHD2, ABCA5, AGL, AP1G2, AMZ2, ACTN4, ACTR1B, APC, ADNP, ADAT3, ALKBH2, ACSS2, ASL, AGGF1, ARL15, ARID1A, AP3S1, ARHGAP27, ADSL, ADAM15, ALB, AGPS, ARHGAP5, AGO2, ABAT, ABHD12, ARFGEF2, AAR2, ANK1, ARHGAP35, ASXL2
Column: mmc1.pdf-1-A2M

Genes (100): C9orf40, BOLA3, BUD31, C4A, C1S, BCKDHA, BCL2L1, CBLC, CCT2, BUD13, C11orf98, BCKDK, BAG2, RLIG1, BRAP, ATP13A1, BABAM1, CCT8, BSPRY, CAMSAP3, C4BPA, CDC123, CASP6, ATP5IF1, C1QB, CCZ1B, CARM1, ATP9A, BLMH, ATG13, C1GALT1C1, CARS2, C6orf132, CCNK, CCDC92, CASP2, BCL9, CAMK2D, CCNH, BRI3BP, BAIAP2L1, B3GALT6, CAPN7, C1orf50, BMP2K, BRAT1, C2orf69, CCNL1, CDC42EP1, B3GNT2, CCNT2, BUB3, CCT3, BAG3, BET1L, BLVRB, CCDC102A, C3orf38, BRD4, BTD, AURKA, CDC42, CALCOCO2, CCT6A, C15orf40, C3, BLOC1S5, CDC16, ATXN2, CCDC6, ATXN1, TSLIG2, CACTIN, CCDC93, CCT4, C1QC, CCNC, ATG9A, CBX4, BPHL, BIRC3, B3GALNT1, B3GLCT, C1GALT1, BRK1, CCDC50, CDC25C, ATG5, CCPG1, BAD, CBFA2T2, CDC27, CDC26, BCAS2, ATN1, ATP11A, BLOC1S2, BTN2A1, CCDC85C, ATXN2L
Column: mmc1.pdf-1-ATF2

Genes (101): CNOT4, CSDE1, CDK12, CKB, CST6, CLTA, CKAP4, CGGBP1, CKMT1A, CHD1, CNOT1, CHD8, CTH, CDK11B, CNBP, CDHR2, CPSF1, COMMD9, CHID1, CPEB4, CHDH, CHD7, CRKL, CISD1, COX7A2, CTIF, CMC2, COMMD8, CTBP2, CTCF, CHERP, CENPB, CDR2L, CNOT7, CEP135, CLP1, CLUH, COMMD6, CDK9, CHAMP1, COQ6, CKMT2, CPD, CDK16, COG1, COMMD1, CHEK2, CRP, CREBBP, CSTB, CSRP1, CFAP91, CIAO1, CHCHD3, CPSF6, CHMP7, CLSPN, COG6, CHCHD6, CRTC2, CSRP2, CNOT2, CHEK1, CIZ1, CDK5, CKAP2, CDK8, CEP55, CPNE2, COMMD7, CEPT1, CRIPT, CDK7, CLIP2, CRYBG2, CTNNB1, CKM, CRYZL1, CSK, CDX2, CHD3, COMMD10, CHSY1, CNOT8, CPT1A, CPSF3, CSNK1D, CRIP1, CPSF7, CDKL5, CDSN, CEP170, CDK5RAP1, CIAO3, COASY, CIAO2B, CSNK1G1, CROT, CSNK1G2, CTBP1, CNOT6L
Column: mmc1.pdf-1-CDC5L

Genes (101): DEGS1, DDX3X, DLGAP4, EMC6, DDA1, DTX3L, DYNC1I2, DIP2B, DYNLL1, EMC4, DLG1, DNAJA3, EIF4A2, DCAF7, DDX18, DDX42, ELOA, DHX57, EIPR1, D2HGDH, EIF4ENIF1, EARS2, DERPC, DNAJB9, DAP3, EIF2A, DPF2, DARS1, DHRS11, CTTNBP2NL, DCTN5, DKC1, DDX59, DNTTIP1, EDC3, EFTUD2, DARS2, DHX15, CTSH, EMC10, CYTH1, EEF1E1, EFCAB14, DHX30, EIF2B2, DNAJC10, DDX6, EGLN1, DNAJB12, CYB5R1, DTD2, DBR1, ELOC, DCAF4L1, DDX41, EEFSEC, DTNB, EAPP, DNAH11, ELAVL1, DNAJB14, DHX35, DIS3, DSC1, EIF4E2, DNAAF5, ELP2, DGAT1, DHX36, DKK1, DDX5, DDX17, CTTN, EFNA1, DSP, DPP9, DSCC1, EED, ELP3, DNPEP, DCAF11, DNAJB4, EIF4B, DDX1, ELAC2, EHBP1L1, EMC3, CYC1, CWF19L1, DLST, DDX49, DGKE, DYNC1LI2, DHODH, DUSP3, ELP1, CUL2, CYFIP1, DUSP4, DDX47, DNAJB11
Column: mmc1.pdf-1-CTPS1

Genes (101): FBXW9, GAN, TSLIG3B, ERGIC1, FXR2, FREM2, FIP1L1, FAM20B, FRG1, FIGNL1, GCH1, GALE, ENOSF1, ERI3, FOXP1, FBXL18, ERGIC3, GALNS, FGG, ERGIC2, FOXJ3, GATA6, ESD, EXD2, F2, ERG28, FARSB, GATA4, EXOC7, GALNT10, FBXO22, FBXL15, FASN, EPS8L2, ENDOG, EML4, FIBP, EPS8, FHIP1B, F10, FNBP1, EXT1, FBL, FHL3, EZH2, ERP44, ARB2A, GATM, FIZ1, FOXP4, FMC1, FBXO4, GALK2, ETHE1, FNTB, FTH1, F9, ESS2, GABARAP, TSLIG3A, FLRT3, FAM120A, TSLIG3C, EML2, EXOC6B, ETNK1, EMC8, FN3KRP, GBA1, FAM185A, FNBP1L, FEZ2, FAM91A1, FECH, GALNT2, EOGT, ERCC2, FARS2, SACK1F, GALT, EPS8L3, FAHD2A, FOXA1, GALNT6, FAM135A, GAB2, FUT8, ERAL1, FBXL19, FAM76A, EMC9, FHIP2A, FAM76B, EXOC6, FTSJ1, ERAP1, GBE1, FBXO38, SACK1G, EPPK1, FAM117B
Column: mmc1.pdf-1-EMC7

Genes (97): HNRNPA0, GDA, HLCS, IFT27, HMBOX1, GET4, IFITM3, HNF1A, HUS1, GEMIN5, GFPT1, HK2, HNF4A, HDAC7, HGFAC, IFIT5, IGF2BP2, HMGCS1, GID8, GNA13, GNPTAB, HMG20B, IDE, GPBP1, GTF2A2, HIBCH, HNRNPDL, GMPPB, HBB, HELZ, HSPBAP1, HKDC1, GDF15, GLUL, HP, IARS2, GPBP1L1, HEATR5B, GNG10, HSD17B8, GRN, HNRNPL, GRPEL2, H1-5, HMCES, GHDC, HELB, IFT22, GYS1, HACD2, GK, GK5, H6PD, GRB7, HINT3, HINT1, GPD1L, GSDMB, HAGH, GTF2H2, GNPTG, GDAP2, GTF2H1, GTF2A1, HGSNAT, HSPG2, HOMER1, GRSF1, GTF2E2, GMDS, GMPS, H2AZ1, HDHD3, H1-4, GTPBP1, HID1, HMG20A, HNRNPLL, HTT, GNB1L, GTF2E1, IDH2, GTPBP3, HDHD5, H1-0, HNRNPH3, GNL1, GPX4, GTPBP10, GPS2, HOMER3, GOPC, GPATCH11, GRK2, HOXB9, GDPGP1, GFM2
Column: mmc1.pdf-1-GCLC

Genes (99): LYPLA2, INO80B, KIFBP, LLGL1, ITGA6, LIMS1, LGMN, LASP1, MACROD1, ITGB1BP1, ILK, ITFG2, KLC3, LCA5, LIMA1, ITCH, KRT9, LGALS7, LANCL2, JMJD4, IMPDH2, LAMB3, LSM14B, ILKAP, ITIH1, KBTBD4, INTS14, IRF2BP2, LMNA, LCMT2, ILF2, LCLAT1, ISG20L2, LAMC2, INTS11, KIF3B, ILF3, JMJD1C, INTS3, JUNB, LCN1, KRT1, LENG9, KDM4B, LARS2, KRT17, IMMT, MACF1, LLGL2, LMAN1, KLF3, KAT7, KPNA1, LAIR1, KRR1, LPP, ITIH3, L2HGDH, IRF9, INTS13, LDB3, LEMD3, ISY1, KIF13A, KITLG, KBTBD7, INTS1, IMMP2L, LSG1, JAG1, KTI12, LAMTOR5, IMPDH1, IRF6, IVD, KEAP1, LRRC8A, IP6K1, INTS9, IPO11, KIN, KIF1B, KRT71, KIF13B, LGR5, KALRN, LSM12, MAB21L4, KANK2, LAMB2, IRAK4, INTS6, LRPAP1, KCTD1, LIAT1, LANCL1, IRS1, ITPK1, KARS1
Column: mmc1.pdf-1-IGLV3-12

Genes (100): MOB2, MRPS7, MRPL54, MCM2, METTL17, MAP3K20, MRPL30, MOSPD2, MPHOSPH6, MRPS9, MBNL1, MASTL, MAT2A, MED6, MRPS23, MRPS25, MRPL37, ME3, MECOM, MRPS2, C1orf35, MCMBP, MNAT1, MED24, MAP2, MCAT, MFGE8, MARS2, METTL2B, MED10, MRPS31, MB21D2, MGST2, MICAL2, MRPS33, MPP7, MLPH, MOCS3, MLLT1, MECP2, METAP1, MAT2B, MRPL33, MAPK8, MRPS35, MAPK1, MATR3, MEAF6, MEAK7, MPG, MORC3, MRPS17, MCCC1, MAEA, MLST8, MRPL4, MIEF1, MALT1, MOCS2, MRPS14, MSI2, MIOS, MED15, MAP7, MARK3, MNT, MRPS24, METTL14, MRPL38, MED17, MED21, MCCC2, MRPS28, MAPK3, MIF4GD, MICU2, MAN2A2, MNX1, METTL1, MOB4, MIER3, METTL5, SLC67A2, METTL26, MKI67, MRPS11, MMP1, MICU1, MEPCE, MMP15, MRPS26, MBD3L5, MRPL1, MITD1, MMGT1, MRPS34, MAPK8IP3, MRPS27, MAPK9, MAFF
Column: mmc1.pdf-1-MACROH2A1

Genes (101): MYO6, NLE1, NAXD, MYL2, NPEPL1, NDUFB1, MTM1, MTMR2, NISCH, NEFL, NARS1, NDUFC1, NDOR1, MTPAP, MT-ND5, NDUFA11, NDUFB9, MTG2, NONO, NADK, MTERF3, MYO1C, NDUFS6, NADK2, MYO1D, NMD3, MTMR9, NES, NHERF2, NME4, N4BP1, MYH6, NDUFS2, NHP2, NCOA5, NDUFA6, NDUFV1, MTAP, NDUFB6, NDUFV3, NDUFA12, MTFR1, NKAPD1, MYCBP, NEK9, NDUFS8, NDUFS4, MYH7, NDUFB5, NOA1, NABP1, MTX3, NDUFAF1, NCKAP1, NADSYN1, MTX2, NANS, MT-ND4, NDUFA3, NARS2, NME7, NDUFAF2, NARF, MYL3, MTRR, NFIC, NEDD1, NDUFA13, NKIRAS2, NDUFA2, NEDD4, MTMR12, MTIF2, NDRG1, MYH13, NMRK1, NCOR1, MTMR6, NDUFV2, MZT2B, MTCH1, NDUFB10, NHLRC2, MZT2A, NAGK, NDUFS1, MVK, MYL6B, MYH4, MYO1E, NDUFB7, NDUFA5, MTFMT, MTMR3, NDUFS3, NIT1, NAF1, NAT1, NFIB, NDUFB3, NOL11
Column: mmc1.pdf-1-MSMO1

Genes (101): PHYH, NUDCD1, NUSAP1, OR2M2, NUDT21, NUP37, PARP14, PDP1, PEX16, NUDT8, PIGX, PIAS1, OCRL, PITPNB, PACSIN3, PDLIM7, PFKFB2, PDE12, PAM16, PIP4K2B, PKP2, PARD6B, PDLIM1, PDHA1, PDK1, PELI1, PDIA5, PKM, OTUD7B, ORAI1, NSMCE3, PBXIP1, OPLAH, PDLIM4, PCIF1, PFKM, NT5C2, NUFIP2, PC, PHLDA1, NUDT15, OGFOD3, PIP4K2A, PCYT2, OGDH, PECR, PGR, PDCD2, NSUN4, NUP85, ORC4, ORC3, PAAF1, OXNAD1, PAK1, ORC5, PDF, PDGFRA, NR2C2, PITHD1, NUP43, OSBPL2, OSBPL3, NUMB, ODR4, PAGR1, NUDT2, PDCD2L, PAFAH1B1, PELI2, NSRP1, PITPNM1, PHLDB2, PFAS, PGAM5, PAFAH1B3, NUP107, PF4, NSMAF, OSBPL9, NTAQ1, PIK3R1, OGT, PAPSS1, OSBPL11, PDPR, NSA2, PCBD1, PCBD2, NUP133, PHLDA2, NUDT16, NT5DC2, OCIAD2, NT5DC3, PIP, PCF11, NUDT16L1, PARP4, PAK1IP1, PISD
Column: mmc1.pdf-1-NPLOC4

Genes (101): PPIL1, PPIL2, PLCD3, PLD3, PPP1R8, PTPN11, PRMT1, PRPF38B, PRKRA, PRPF38A, PLEKHA1, PTPN23, PTER, PLEKHA5, PLPP3, PSMF1, PRKCD, PPP1CC, POLR1D, POLA2, PLEKHA7, PPIE, POLR1F, PQBP1, POGZ, PPIH, PRR12, PRP4K, PLCG1, PPP1R21, PON1, PLPP2, PPFIA1, PSAP, PTPN2, POF1B, PLEKHA3, PLEK2, POLE, PLEKHA6, PREP, PRPS1, PLOD1, PRXL2C, PROS1, PPP2R2A, PRADC1, PTCHD4, PPIL3, PTRHD1, PPP1R10, PRAG1, PRPF6, PRKAA1, PSPC1, PTBP3, PTPRK, POLRMT, PRSS3, PRKAG1, PPIP5K2, POP1, PLEKHA2, PPCDC, POMGNT2, PRKCI, PLXNA1, PON2, PRPF40A, PLRG1, POLD4, PRODH, POLR2H, PTBP1, PSMB8, PTDSS1, PTS, PSMD9, PPA2, POLD2, PPIL4, POLDIP2, PRRC2B, PPP3CC, PSMG2, PPOX, PRPF8, PRNP, PTGFRN, PRKCA, PTPN6, PPM1A, PLEKHJ1, PREPL, PM20D2, PPHLN1, PRPF4, PPFIBP2, PNKD, POLG, POP4
Column: mmc1.pdf-1-PLAA

Genes (101): QTRT2, PUS1, SAFB, RBM17, RCC1L, RTCB, RPL10A, RPP38, RPL29, QARS1, S100A7, ROCK2, RRAGB, RIPK1, RPUSD2, RSU1, S100A9, RPL35A, RPS13, RRP36, RACK1, S100A4, RNMT, RP9, RABL2A, RINT1, RRP12, RPP25, RBM19, RABEPK, PUS3, RANBP10, RRAGC, PYGM, RASA1, RILPL1, QTRT1, ROR1, RPL27A, PXK, RPS15, RYBP, RPS6KB1, RETREG2, RPL26L1, SAFB2, RRAS2, RPUSD3, PUS7L, RBM7, RAMAC, PWP2, RBBP6, RNF40, RPRD2, RAB11FIP5, RPIA, QSOX2, RPRD1A, RMC1, ROCK1, RPA3, R3HDM1, SAMD12, PYGB, SAMHD1, RDH13, PXN, RBM22, RPS19BP1, RHOG, RNF25, RELCH, RIOX2, RABEP1, SAP130, RBM33, SAMD9, RBM12B, RANBP9, RBM6, RGP1, RAE1, RBMS2, RPS6KA1, RIOK2, RDH11, RAVER1, RAI14, RTRAF, RBM25, RNF114, RPL7L1, RPL8, RELL1, RBM27, RAPH1, RAD51C, RNF20, S100PBP, RBM4
Column: mmc1.pdf-1-PUM2

Genes (101): SF1, SIRT5, SLC25A19, SEC24D, SART1, SHOC2, SDCBP2, SLC25A4, SNW1, SDHC, SHC1, SNIP1, SNRNP200, SERPINA3, SLC20A2, SEC24A, SMG9, SLC9A1, SNX14, SERPINB3, SARS2, SLIRP, SIN3A, SHMT1, SLC4A2, SMPD2, SMARCD1, SNX27, SMARCE1, SDSL, SOX2, SHFL, SMARCD2, SEC16A, SERBP1, SF3A2, SF3B4, SCLY, SERPINH1, SMARCC1, SNUPN, SCAI, SETMAR, SEC23B, SDF2L1, SIPA1L3, SNRPC, SEH1L, SEMA3C, SF3B3, SEC23A, SLC4A4, SDHA, SEC31A, SND1, SMARCA2, SF3B6, SPAG5, SLC7A14, SF3A3, SF3B5, SMAD5, SEC13, SNRNP40, SORBS3, SBSN, SMARCC2, SLC39A6, SMCHD1, SCD, SPAST, C1orf116, SF3A1, SEC24B, SLC39A14, SMYD3, SETDB1, SMARCA4, SCP2, SOX14, SOWAHC, SH3RF1, SNTB1, SEPSECS, SLTM, SCAF1, SLC7A2, SLC30A1, SPATA20, SHROOM3, SMAD9, SFPQ, SCFD2, SMARCB1, SLC39A10, SF3B2, SCNM1, SLC12A2, SLC5A6, SLMAP, SOX9
Column: mmc1.pdf-1-SAP30BP

Genes (101): STAM2, SYTL2, TLE1, TMED4, TELO2, TES, STX12, SYK, TDP1, TBL1XR1, TAX1BP1, TGIF1, SURF2, TBL3, WHR1, TINAGL1, TEX29, TEAD1, TJAP1, TBL2, SYNJ1, STXBP2, SPOUT1, TCF7L2, STAMBPL1, TJP3, TIA1, STRN3, THOC7, TFPT, TAF7, SPATS2, TC2N, STXBP6, TIPRL, TAF9, TAF12, SUDS3, TAOK1, THRAP3, TK2, STARD7, TLE3, SPATS2L, STK38, STK4, STRAP, TAF4, TGOLN2, TCAF1, ST3GAL2, TARS2, TAF15, TBC1D13, SYVN1, THAP12, STT3B, TANC1, TLE5, TDG, STXBP1, TMEM126B, TF, TM9SF1, TEX2, STIM1, STXBP4, TIAL1, STAMBP, STEEP1, TEAD4, SPRYD7, TACO1, TENM3, THADA, TFCP2, SSNA1, TAOK3, STAU1, TM9SF4, STRN4, STK11IP, STK38L, TFEB, SUMF1, SRSF2, SS18, TMEM11, SPINT1, TJP1, THG1L, TAGLN, SPP2, SQSTM1, TEAD3, THBS1, TBC1D22A, SPTY2D1, THNSL1, SUOX, SUZ12
Column: mmc1.pdf-1-SPATA24

Genes (101): TRMU, TRMT6, TWF1, TTI2, TMEM35B, USP12, TRIM15, USP6NL, USP4, USP25, TTLL12, TRMT61B, UPF2, TRIM65, TMPPE, UTP4, TP53BP2, USP11, VIM, UBAP2L, TUBB6, TRMT11, TSEN54, VGLL4, TRMT1L, TTC38, TRMT10A, UBR3, UTRN, TSKU, TUFM, U2SURP, TNIK, UST, TNPO2, USP7, TRIM25, UBAP1, USP16, UFD1, TRMT13, UCK1, TPP2, TOP1, TRUB2, USP15, UBR2, UEVLD, TUFT1, UQCR10, TRIM21, TRAPPC2L, TPM1, TNS4, TOX4, TRADD, TMEM38B, UMAD1, UBE2G1, UBB, UBE2J1, UBA6, TOE1, TYMP, USP8, TRMT61A, TMEM68, TRAPPC2, UNC13D, UNC5CL, USP19, TSEN2, URGCP, TRIM33, UGP2, UBAP2, UTP25, TTC5, UQCRQ, TONSL, USP3, TNIP1, TWF2, TRIM47, TMEM252, TNFAIP2, TTC13, UXS1, TMT1A, UFSP2, TRA2A, TRAFD1, TRIT1, UGT8, TPMT, TPX2, TRIP6, UTP15, TUBG1, USP13, TOMM5
Column: mmc1.pdf-1-TMEM223

Genes (87): ZC3H7B, ZC3HAV1L, VPS16, WIZ, YTHDF1, ZDHHC3, WDR26, YIF1A, ZNF598, ZNF593, ZCCHC3, ZNF775, ZFP36L2, WDR45B, WDR70, ZYG11B, ZMPSTE24, XPNPEP3, XYLB, WAPL, WDR89, ZC3H8, ZNF507, WDR73, WDR5, ZNF703, ZC3HAV1, WAC, YARS2, WDFY2, WDR1, VTN, YAE1, ZFYVE26, ZNF346, ZBTB43, WDR48, ZNF444, ZNF511, WDR3, ZCCHC9, WEE1, VPS33A, WDR20, ZNF207, ZCCHC10, VPS26C, ZNF217, YPEL5, ZFR, WTAP, ZWILCH, ZDHHC13, XXYLT1, ZBTB9, WDSUB1, WDFY1, WDR45, WDR82, ZBTB40, YLPM1, ZNF787, WDR11, ZNF579, ZNF8, WDHD1, VRK2, ZFP91, ZCCHC8, WDR83, ZC3H4, ZNF629, WDR33, YTHDC1, YIPF6, VPS29, WDR18, WDR74, WWTR1, ZNHIT2, XRCC3, ZNF618, ZRANB2, WDR43, ZNF445, WDR62, WDR4
Column: mmc1.pdf-1-VPS11

Genes (59): SEC62, METTL25, SLC3A2, RSU1, SDCBP, PSD3, PPCS, MUC13, NF1, MAPKAP1, SCIN, MYD88, RPIA, PHACTR4, SLC16A6, MRFAP1, PAGE1, PPP4R4, NDFIP2, RAB27A, SQSTM1, TIMM8A, SLC4A7, PLAUR, NAGK, SEC13, SOAT1, MRPS14, SPECC1, SDC4, TMEM165, NAP1L1, P4HB, SLC25A16, HLA-A, NUDT3, NDUFAF7, MCFD2, SLC4A2, N4BP2, RGS22, NUMBL, P2RX2, TAOK3, TAX1BP1, RABGEF1, MYDGF, RCN1, PLCG1, MIF, PFKFB3, PIR, MYH7B, STK25, SERPINB7, TIMM8B, GLUL, MEF2A, MRPL18
Column: mmc1.pdf-2-Unnamed_0

Genes (12): XAGE2, TPM1, TMSB4X, URI1, TMEM87A, ZC2HC1A, TRMT6, TXN, WDR45B, YIPF3, TMEM258, TPM2
Column: mmc1.pdf-2-Unnamed_1

Genes (66): PRIM1, PER2, RPS19BP1, PPT1, POP7, RBM34, RPRD1A, SIN3A, PPM1A, NIFK, SFT2D3, PDE12, RPS7, RSL1D1, OCIAD2, RPUSD2, PBRM1, PACS1, PAK4, MYADM, NOVA2, PI4K2A, RCL1, RPS10, NECAP2, RWDD4, PM20D2, ROCK1, PNO1, RPL7L1, NDUFAF2, NSA2, PPP4R1, NEDD4L, NDUFA13, MT2A, PAK1IP1, NDUFA7, PIK3C2A, PHAX, IFT22, RPS2, SCARB2, MVB12A, PPWD1, NDC1, MRPS6, RPP38, NDUFB1, PEMT, PDCD11, NOL7, REPIN1, NIF3L1, PSME3IP1, NDUFB4, POLR1B, PIN4, NOP16, RPL10, PPAT, NAA20, SAP30BP, SDHB, PHRF1, PLCD3
Column: mmc1.pdf-2-Unnamed_2

Genes (45): SLC25A22, SIPA1, TRNT1, SLC25A12, SRP14, SURF6, UTP14A, TOM1L1, NHERF2, STRN4, UHRF1, SLC4A1AP, VAC14, TAX1BP1, SYF2, TERF2IP, ZNF706, SLU7, TRIP12, SP100, TMEM179B, TRMT1, UBXN1, VASN, TAMM41, TIMM21, UROD, TCF3, UTP18, WRNIP1, SMARCA4, TEX264, TTI2, STAMBP, TLK1, ZMYM3, UBL5, SUZ12, UBE2G1, TBC1D4, TRIOBP, ZWILCH, TMUB1, WRAP53, ZNF830
Column: mmc1.pdf-2-Unnamed_3

Paper: PMC13729720
